Source: Rummagene, which extracts columns of genes from supplementary tables. Genes are given as human symbols even where the study used another organism, and not in the table's order.

Genes (87): FBN2, EPHB2, OR2C3, MAFB, PML, TXNDC8, EGR1, ICA1L, GMEB1, MZB1, HLF, CFAP46, LAG3, TEAD1, CSNK1G1, C1orf162, DYNC1H1, SLITRK1, SEMA6D, FNBP4, TDRKH, KIF20A, EMP1, IFNE, JPH4, DSTYK, HPS1, MOB1A, CCR5, CAPN2, OTUD4, AKT3, CD300C, PTGFR, BDH1, ANG, CCSER2, DZANK1, PDLIM5, VPS13C, SP100, GPR37, BUB1, HOMEZ, NRG1, GNS, ACOX3, MCM4, SNX29, SLC2A2, RGL1, IRF5, PNPO, ANKRD17, FANCI, TTLL12, GKN2, HOOK3, ACSL6, FN1, SLCO1A2, ST7L, ARSJ, SNX25, ITPRIPL2, NDP, IGSF1, CCND2, SIGLEC1, PHKB, ATP6V1B1, SORBS2, PARP9, VCAN, TMEM8B, PLD1, CLCN5, AFF4, ATXN1, ULK2, RNASEH2B, PAX9, RNF213, RBMS3, CHST13, FKBP15, SECISBP2L
Column: supp_kew262_rhe-15-1478-File004.docx-3-Gene_Symbol
Caption: Supplementary Data

Genes (6): MZB1, KIF20A, CCND2, ITPRIPL2, ANG, BUB1
Column: supp_kew262_rhe-15-1478-File004.docx-5-Gene_Symbol
Caption: Supplementary Data

Genes (20): LAMP3, ISG15, LY6E, EPSTI1, USP18, OAS3, IFI6, IFI44L, SIGLEC1, MX1, RTP4, IFIT3, IFI27, OAS2, HERC5, IFIT1, RSAD2, SPATS2L, IFI44, OAS1
Column: supp_kew262_rhe-15-1478-File004.docx-6-Gene_Symbol
Caption: Supplementary Data

Paper: PMC5034220
